Paper: PMC13757870
Gene lists read by software from the paper's tables and supplementary files (Rummagene). Names were converted to human gene symbols, whatever the organism studied; row order is not kept.

Column: IDRD_A_2746812_SM9195.docx-1-Unnamed_0
Genes (9): ATP5PF F2 F3 F5 F7 F8 F9 KRT1 KRT3
